Paper: PMC12800397
Gene lists read by software from the paper's tables and supplementary files (Rummagene). Names were converted to human gene symbols, whatever the organism studied; row order is not kept.

Column: main.nxml-Table_2-Gene
Genes (5): DSC1, GAPDH, METTL3, TNFRSF11B, TNFSF11
